Paper: PMC2687122
Source: Rummagene, which extracts columns of genes from supplementary tables. Genes are given as human symbols even where the study used another organism, and not in the table's order.

Column: TOORTHJ-2-137.nxml--Gene
Caption: **2**  Primers Used for RT-PCR AnalysesGPC3VIMPTNMGPCOMPAGGCOL1A2COL2A1GAPDH
Genes (8): COL1A2 COL2A1 COMP GAPDH GPC3 MGP PTN VIM
